Paper: PMC9805166
Gene lists read by software from the paper's tables and supplementary files (Rummagene). Names were converted to human gene symbols, whatever the organism studied; row order is not kept.

Column: 12885_2022_10485_MOESM1_ESM.docx-2-Variables
Caption: We first evaluated the expression of SPP**1**  Additional file 1: Supplementary Figure 1. The expression level of SPP1 in ovarian cancer in GEPIA. (A) The expression level of SPP1 in ovarian cancer and normal tissues. (B) Representative IHC images of SPP1 expression in ovarian cancer tissue. (C) Representative IHC images of SPP1 expression in normal ovarian tissue. Supplementary Figure 2. Correlation of SPP1 expression with tumor-infiltrating immune cells in various types of cancers via the TIMER database. Supplementary Figure 3. (A) Correlation of SPP1 expression and immune subtypes (C1: wound healing, C2: IFN-gamma dominant, C3: inflammatory, C4: lymphocyte depleted) in ovarian cancer. (B) Correlation of SPP1 expression and immune subtypes (differentiated, immunoreactive, mesenchymal, proliferative) in ovarian cancer. Supplementary Table 1. Correlation between SPP1 expression and patients’ clinical characteristics. Supplementary Table 2. Spearman correlations between expression of SPP1 and TILs of ovarian cancer in TISIDB. Supplementary Table 3. Spearman correlations between expression of SPP1 and Immunoinhibitors of ovarian cancer in TISIDB. Supplementary Table 4. Correlation analysis between SPP1 and relate genes and markers of immune cells in TIMER
Genes (22): IDO1, IL10RB, HAVCR2, CSF1R, CD244, NECTIN2, ADORA2A, KDR, LAG3, TGFBR1, VTCN1, PDCD1LG2, PDCD1, TIGIT, IL10, CTLA4, CD160, LGALS9, CD96, TGFB1, BTLA, CD274

Column: 12885_2022_10485_MOESM1_ESM.docx-3-Gene_markers
Genes (41): IRF5, CD2, STAT1, KIR3DL3, LAG3, STAT3, HLA-DPA1, IL21, STAT6, STAT4, IL17A, CD8B, STAT5A, CD8A, KIR2DL1, VSIG4, HLA-DPB1, GATA3, CCR7, FOXP3, CCL2, KIR2DS4, HLA-DRA, IL10, CTLA4, STAT5B, CCR8, KIR3DL2, BCL6, HLA-DQB1, CD3D, CD163, KIR2DL3, CD68, KIR2DL4, KIR3DL1, IL13, CD86, MS4A4A, CD3E, GZMB
